Paper: PMC12589989
Gene lists read by software from the paper's tables and supplementary files (Rummagene). Names were converted to human gene symbols, whatever the organism studied; row order is not kept.

Column: mmc1.docx-0-Platelet_Receptor
Genes (6): CD36, SELP, BSG, CD40LG, CD63, CXCR4
